Paper: PMC8097320
Gene lists read by software from the paper's tables and supplementary files (Rummagene). Names were converted to human gene symbols, whatever the organism studied; row order is not kept.

Column: ADVS-8-2004958-s003.xlsx-v_hpv-Target_gene
Caption: Supplemental Table 2  Click here for additional data file
Genes (1274): ETFA SLIT3 HDAC4 HIF1A RPS6KA5 KDM4A FHAD1 LRRC8D TCF4 ELN PALLD BRSK1 PDXK GLIS3 STXBP6 DNAH11 CBFA2T2 SI PDS5A MDN1 TSPAN7 DMRTA2 RGS10 PRKD1 KCNIP4 RRP8 JAKMIP1 OR9Q1 XRN1 MAGI2 ARL15 DENND2C SEMA4B TRPV4 CSMD3 FGF14 PACRG CALN1 UPK1A TMEM41B FBN3 SUPT20HL2 SOX2 GRIA4 ARHGAP26 RAD51B PTGIS CEACAM19 ZNF407 EXOSC10 TRNAU1AP PID1 CT45A5 KATNBL1 PHF21B NYX ADK SNX9 CTNND2 SLC9A7 USP10 ADAM23 ANXA4 TLCD3B POU5F1B PLEKHF1 CXCL8 ZNF165 RBBP8 CRACDL PRXL2A OR1M1 AGTRAP CDHR2 ARHGAP42 EDRF1 PPP1R12A DET1 SLC7A1 GNAO1 HECW1 MBNL3 TBL1XR1 SPAG16 NPAS2 STK32A ZNF362 ADGRL3 COL26A1 NOL4 FSTL5 HDAC2 JUP PCCA USP37 FGF13 COA1 DENND1A VSTM5 ARAP2 RFX3 ICA1 POMP SNX16 TMEM132C USP25 EPHB1 BCL2L14 GRIA1 MYH7B RAD52 BIRC3 ACVR2B CCDC39 MAFA PSME3IP1 ABCB10 ABHD3 CCDC148 PPRC1 MAML3 PDSS1 CTIF PRUNE2 PTPRF IFT140 RPS6KC1 LHFPL3 TUSC3 GRIK2 GPC6 CIAPIN1 TENM2 VPS13D PKIG IGK CPNE4 SPATA12 CEP112 NFIX ARCN1 CPM PPP6R3 PRPS2 RSRC1 BCL2 FGFR3 TPD52L2 CNNM4 TP63 TRIM33 KCNH7 BCAS3 UMODL1 CHMP2B PRR14L TET2 DCTN6 PARD3B CENPL FLACC1 DPYD TCF12 SNIP1 ERC1 FRMD3 SORCS3 LRP1B FNIP2 TEC MEI1 AKAP13 WDR70 PLA2G5 PTPRK ZNF506 KCNQ5 LCMT1 PCDH15 MTOR KLF7 PTGFR TBX4 ROBO2 DOLPP1 RELN GNGT2 TBL1X KIFBP GOLT1A TMCC3 LRRC72 PLEKHM3 MAPK14 ALMS1 TLN1 C4orf17 GPATCH2 MECOM PLCL2 SH3TC2 SETBP1 DRAM1 ATP2B4 RAB3C STK3 TYW1 RFC4 VSTM2A MAG COX4I2 EXOC6B PPP1R12B TCERG1L TMEM132A SLC29A1 PARD3 CGREF1 MBD6 SFXN1 MRPL1 KIAA1671 SLC17A6 MAP3K13 FRMPD4 HMBOX1 PRPF19 STPG2 SH3PXD2B TMEM100 SUSD5 AIDA PDZD8 ELAPOR1 CDK5RAP2 URI1 PLXNA4 MARK4 HNF4G PRSS12 GPAA1 THAP4 RRM2B PSPH RALGDS ARHGDIA DNAH9 DNAJB4 LHX4 GALNT9 UGT8 COX10 GNB5 IQGAP2 KLF5 ZNF37A CCDC146 ERBB2 ANKRD13A KIAA1217 TNRC6A SMC3 AGBL1 DGKI CAPG PTHLH TAF1 ENTHD1 FBXO9 TSHZ2 CIBAR1 ANGPT1 AP1S3 ACYP2 CMTM8 NBEA ST18 ORC5 SLC25A13 BRINP1 MME CREB5 COG6 ABCA13 DST PTCH1 OSBPL9 CARS1 PBX1 NALF1 CASC3 FOXN2 PRDM16 C12orf42 SLC2A9 ITFG1 TBCD NCAM1 MAP4 PPP1R14D TNC TSHZ3 RFX7 FAM13A OBSCN ADCY5 RTN4RL1 ADGRB3 ZC3H7B LHFPL6 C8orf34 MAK KANK4 TAFA2 RFX6 ARHGEF3 TNK2 ZNF69 PLXDC2 CUBN IL19 OPHN1 TACC2 CCDC7 CRISPLD1 RUNX2 GAREM1 NHS EGFR KCNT2 TEAD1 SLC25A25 STK24 LMBR1 SNX30 LMF1 COG4 CNTN6 SWAP70 SDE2 PARN HEMGN DLG2 NID1 FASTKD2 WWP1 ZNF681 PDE7B POC1B HEATR3 PLD5 MBD5 NUDT12 SPOCK1 PCDH9 CT45A6 TRPM2 LRR1 IL1RAPL1 PPEF1 ZDHHC14 GABRB3 EPHA6 CNTNAP2 MOK LSM11 TANC2 DGLUCY CCDC33 TMEM35A GKAP1 MAP4K5 DCAF12L2 IL1RAP SRRM4 SIDT1 EIF2AK2 PIM1 ELMO1 TACR1 HECTD4 FCGBP ARHGAP23 COL24A1 RASA3 DMRT1 RIC1 FBXO22 ZPBP IL17B HS3ST3B1 BTBD16 NCKAP1 AKAP10 COPS5 PRR30 SEMA3A DIS3L2 ANO6 HNF1B TBC1D1 RANBP10 LRRTM4 FBP1 KPNA4 THSD4 TRUB1 TVP23C-CDRT4 FOXA2 NECAB1 TMC5 PAPPA2 MSH2 INO80C PRKX AGAP2 CNTN4 TLL1 SDCCAG8 NELL1 PDE1C CFAP70 KANSL1 PLG STK11 MEGF10 SERPINB7 PDGFD ATP8B1 SPEN BAG4 GOLGA8M MGMT NEBL TUBD1 ROS1 PLAC1 COL25A1 STXBP4 ADAMTS17 SOD2 NRXN3 CRAT GABBR1 NGEF MORC2 ASB4 CASK RPTOR PLEKHG1 NAV3 EVA1C SYNDIG1 PSG4 HCN4 HERC1 NAV2 KLHL29 DYNLT5 AXDND1 IGF1R EPN2 COX7B2 FOXP2 DGKH CEP70 IFT43 CT45A9 USP6NL ORC2 C2orf42 EXPH5 CDK18 ING4 ETS1 AGO2 ZSWIM5 SNTG1 COG8 ZNF708 TBC1D24 BCKDHB GPN1 SERPINB3 HMGA2 MYO16 PDGFRL WWTR1 NTRK3 MCTP1 GATA5 DOCK2 PREB GABRA3 IL1RAPL2 UBE2Z FOXK1 LOXL4 HS6ST2 SEMA3E HMMR VPS35L TSPEAR DROSHA TSLP THSD1 AIG1 GXYLT1 BCL9 COL4A1 CD28 RSPRY1 TMEM161B CYS1 PLEC KCNIP1 ZNF664-RFLNA RASSF2 STS RBM4 NTM SHROOM4 TRIR GHR HIVEP2 PKHD1 STARD3 ZNF320 TRMO SPNS2 SHB ADAMTS18 ROBO1 NALF2 ITGB6 CHRM3 ZNF560 DEPDC5 ENTREP2 FTMT NKRF FMN2 PKP2 TTBK1 KCNJ6 EHMT1 MGAT5 NOBOX MIPOL1 AKR1D1 PRKCE LVRN SORCS2 SMARCA1 CACNA1E SLC20A2 MIB1 SRSF4 NAE1 F9 CSDE1 NPAS3 TENM4 MOV10L1 SPMIP7 TFAP2E RNF141 GRM3 TEX11 IRAK1BP1 WDR6 USP9X CDH22 STARD8 TTC6 DNER CDH4 EGFL7 MACROD2 BTBD9 ACACB HMGN5 CFTR LRRIQ1 LUZP2 WSCD2 FAM228A SGIP1 ZNF236 HTR2C NEK11 ACOT12 KANK2 CLNK FBN1 HAUS4 TEX14 PTGER4 OTULIN CLSTN2 AUTS2 SMAP1 SIPA1L3 KARS1 COX6B1 DACH1 ST8SIA1 SNX7 CNBD1 PAWR SEMA3D PLCB4 ARHGEF10 MAP3K5 PHLDB2 ZPR1 SDK1 TEX2 AHRR CAGE1 SLC25A36 SLC36A4 NRAS TTI1 MYO1E PDCD1LG2 FMO3 SYT16 SIL1 CPNE8 RASSF6 SDK2 ERC2 LRIG1 NLRP14 CEP170B PITPNM2 MVB12B VCF1 ARID3A SLIT2 EGR1 DMD TAF4 RSPH4A QRSL1 SLC7A11 GRIK1 PTPRN2 GLI2 CLDN1 DNAH12 PEBP4 HTT TGFBI TNIK DENND1B TP73 PTPRO DPP4 CD274 DNM3 DUOX2 RGS5 PTEN CLTCL1 KRT39 SNTA1 ABCB5 SLC6A11 ADRA1A CCDC6 CSMD1 C4orf50 JAML GPC5 RPS6KB1 NT5E CHD9 EIF4G3 BCL2L13 NELL2 SEMA6D PLCL1 MASP2 PIK3R5 DYNC1I1 RPL6 NPM3 RTTN GCA KIF13B GALNT13 PIGG KCTD1 APLF EDIL3 AARS1 EEA1 SIPA1L1 SLC35D4 KDM6B GLTPD2 SLC25A34 PCDH1 EIF3A SYMPK AFF3 GPATCH8 SYNE2 MCCC1 CEP126 EPB41L4A PDE10A ASXL1 PPP2R5E CA10 ME1 ATP11B FHIT PLCE1 RANBP9 CNTN1 LCORL DENND5A CCDC3 DCC GOLPH3L DIAPH2 NES LAMTOR4 P3H2 KLF17 C6orf89 ABHD17B SEC24B RAB3D IQANK1 FANCM BAZ2B PTPRC ARHGAP17 SGMS1 CCDC88B STX17 L3MBTL4 AMBRA1 PIBF1 GPR149 PTPRG ACTL7B LRRC7 PPP1R12C CADM2 FANCC HERC5 UBE2D3 PPIG CLVS1 FSTL4 PCP4 CHRNA2 TRABD2B DNASE1L1 ABCD3 RIMBP2 AMPD1 MYRFL SH3BP5 NFATC2 CEACAM5 NR6A1 RASGRP3 CCDC85A MTCL1 SH3BP2 ZMAT4 TFCP2L1 ADARB2 CDC27 EXOC7 ADCY2 CHST11 HSD17B3 RAB3IL1 RP1 FGF3 ADAMTS6 RAD54L2 HTR3D RGS6 RBBP4 PGCKA1 BCAS4 MDGA2 RALGPS2 PDK3 PROX1 DOC2A SLBP TNS4 CEP63 GRM7 TTC14 C4orf36 PAX2 CHL1 THSD7B CACNG7 ZFAND3 GSAP EFCAB11 DGKB KDM5A RUNX1 NLGN1 IGH C7orf33 GRM8 SMPDL3B TPRG1 MROH2B ATP9A VCL SHISA9 MAP1LC3B RARB CCSER1 PCDH19 PRKAG2 TEKT5 USP39 TIPIN KDM4B SLC49A4 P4HB QTMAN ADGRV1 SLC4A4 DNM2 PATZ1 TUBB8B CT45A1 KDM6A DAPK1 GTF2IRD1 HS3ST4 ZBTB20 TNFRSF9 STX5 ARHGAP20 IQGAP1 FBXO36 TRPC4AP MAPK10 FAT4 C2CD3 ZNF521 SPOUT1 DUSP5 FLRT3 OXR1 SOX14 ADAM32 ZEB1 LRFN2 NOSTRIN GEMIN5 DEMA1 IRAG1 SGSM1 CACNA1B WDPCP SLC9A8 AMZ2 ZNF827 ACTN4 SACK1E NCKAP5 NDUFS1 LTA4H NCK1 ETS2 FAM110B ARB2A HPSE2 RAB44 CCL18 CACNA1C TIMP3 TEAD4 YWHAE IKBKB CCDC167 DAB1 ARFGEF3 ATXN10 PCDH11X NR4A2 SERPINB4 ADAMTSL2 SLC47A2 UBAP2 SRGAP1 AWAT1 RBFOX1 FGD1 AOPEP ATRNL1 SLC26A8 PLEKHM2 PSKH1 CPQ RABGEF1 MAP2K4 NEDD9 SMURF2 AGBL4 EPHA7 LANCL2 PRKN EXTL3 SLC36A1 MCCC2 SMARCA4 HPCA GRIP1 BRCA1 NMNAT2 STX8 VSTM2L ZDHHC21 EYA2 LDLRAD4 VSIG1 BTBD10 DOCK4 FHOD3 PDCD6 RABGAP1L DLEU7 MYC TARS3 AGAP1 EPHA5 IFT54 UMOD PTPRD SYN3 RREB1 PLCXD2 ZNG1B SNX18 RERE DCUN1D5 DOCK8 CCDC106 ZNF530 LSMEM2 UQCRHL TBC1D23 ABCB7 KLF12 SNX29 HNRNPDL ELAVL3 VMO1 PXDNL CCDC134 FRMD4A GCGR MICAL3 LRP2 PTPRT PNRC1 GRID2 ZNF804A MS4A6A RHEB NADSYN1 USP4 AEBP2 CDK13 FREM2 PCDH20 PHF12 PRDX5 PLGRKT CD5 CCDC81 DNAJC6 PCOLCE2 ALG13 CASZ1 SLC24A4 KCND2 SLC39A10 PAQR5 XG EXT2 KIF6 ANKRD1 SLC13A3 LIPC RALBP1 THAP12 FMN1 EBAG9 RADIL NSD2 ITPR1 DIP2B FRA10AC1 KCNH5 UGT2B7 DZIP1 TMEM219 ZNF608 CAPRIN2 D2HGDH DRAP1 CELF2 MAPKAPK5 FAM135B P2RY1 ROCK1 GNPAT CHAF1B CCNY OSBPL6 PLA2G4A PTPRJ CDH2 PPP4R1 CRYBA2 ZSCAN5A CCDC92B MIOS UNK IL17RD DNAJC13 NSMCE2 TACC1 NBEAL1 COP1 NDUFAF6 DENND6A ANO4 NOS1AP ZMYM5 DNAAF10 ZNF595 SH3PXD2A ZNF467 SPC25 ZNF823 SERPINB9 SETX IFT74 AMZ1 DEPDC1B CNKSR2 TBC1D4 EIF1 ZNF609 NFIB ANO10 PDE8B GJD3 TNFSF4 DEPTOR ERCC6L2 ASIC2 POLE COL23A1 SSPN TLR3 ATP10B CEP128 MPPED2 LINGO2 RALYL GPHN TLR2 BCAP29 GVQW3 CNTN5 KIAA1549 CHD1L GRIA2 PPP2R2A ANKIB1 DLG1 BMP2K NUP93 CT45A3 PPFIBP1 LRRC75A FBLN2 MID1 PLA2G4D ARMC9 PXDC1 MAPKBP1 ARHGEF4 GMCL1 ANPEP SLC9A9 PARP1 TEX10 AGAP4 MUC4 STXBP5L ZNF292 PRKG2 HMCN1 RBM33 DRC1 ZNF277 MYT1L OXCT1 RUNDC3B WDFY3 BCL11B TRIM49C ANKRD11 ASPH RNF43 OPCML XRCC5 MAN1A1 BBS9 MBNL2 BABAM2 ZBED5 ZNF365 HCN1 CCNJL PRKG1 NT5C3A EID2 PAQR8 ZBTB7C CLMN ERBB4 RNF11 CNTNAP5 NAA16 VDAC1 ESRRG CAMKMT UGGT2 RHOH MAD1L1 PSD3 PDIA4 RPA3 ADORA2B CPVL ARHGEF2 DLGAP2 SLC17A5 HRH1 CMTR1 ZFYVE28 SYCP2 LYPD6 MYRIP NELFE STK32B MOB3A ZNF519 INSR RAB27B KISS1 ACTL8 MUC16 DDX47 CT45A2 PARP14 NDST3 FER PPME1 TRAF3 STPG1 CDC42 ULK2 ATP13A4 TARBP1 DNAJC15 NAV1 CAP2 SLC6A3 LRRC28 BAG3 SMN1 CTNNA1 LOC107985043 GPD2 TTC39C IMMP2L GATAD2A RAP2B ATXN2 MORC1 CDH13 ITSN1 RARA CUX1 SLC41A2 RBMS3 AGPAT4 TRA ABCG1 EPSTI1 RAI1 ACBD6 TNKS SSBP3 KIRREL3 ASTN2 PTER CACNB2 PRKCA PYROXD2 LAMA2 TAFA3 CEACAM6 CDK14 WWOX VMP1 NLGN4X ASCC1 TPH2 DPF3 FOXJ3 ROCK2 MRPS31 CD55 OSBPL10 MIS18BP1 RNF180 SMARCAD1 ZNF385D SNED1 ATP11A TPM4 KAZN SEM1 GALNT2 CCNE1 ESYT2 CDH12 NOS3 ZBTB16 SYNPO2 XKR4 ABCC4 KHK SLITRK2 ZEB2 MGAT4C PDE4D CBLN2 CENPW PTPN11 CAPN14 SNRNP200 TRPM1 MYH10 TP53I11 USP32 CTTNBP2NL DPP6

Column: ADVS-8-2004958-s001.xlsx-v_hbv-Target_gene
Caption: publicly available resources, containing 20588 HBV, 5118 HPV, and 1112 EBV VISs, respectively (Tables S1–**S3**)  Supplemental Table 3  Click here for additional data file
Genes (414): TRHDE NMU AP2B1 PDLIM7 KHDRBS2 BSG KIAA1958 BPIFC DKK3 PMEPA1 FSCN1 ITPK1 NKD2 ADGRF5 CNN2 PPP4R1 CA12 EBF3 NDUFS6 ADAM22 KRR1 POU6F2 FCSK ESRRB INPP4B TIAM1 PARD3B PHF11 DMD PGM3 RANBP17 FTO FREM2 URM1 WWOX TUBGCP5 CACNA1B C19orf38 CAMTA1 DYTN ARHGAP15 FGF6 ADAMTS12 DLG1 PTPRS WDFY2 SLC12A6 ROBO1 AP4M1 SLC45A2 KCNJ6 RUBCNL CNOT2 PPT1 STXBP5L ANO9 NETO1 GRIK4 PRKN LRP11 CCDC171 EWSR1 FHIT AFG2A CHSY3 ARFRP1 BCAS3 FCGBP DGKH PPP1R16B PTPDC1 THADA PIWIL2 WDR93 MYO1E CRACDL TOX2 MTHFD1L WDR27 CEP112 NSL1 PLD1 TNFSF15 BACE2 PTPRT NEDD9 PHLDB2 STARD13 SAXO5 DOCK10 WDFY3 USP4 LNPK NBEA PEX11G NTRK3 MOB3B UBE2E1 PRKAA2 GRID1 ATE1 PRKDC KCNIP4 STAC2 MGAT4A UMAD1 CASQ1 HOXB9 SMARCA4 NHEJ1 CACNA1H VIT CREBL2 UBASH3A CNTNAP2 ARIH1 SOX5 FARP1 TLL2 ZNF773 COX15 SNTG1 ST8SIA5 ATP8B4 IFT122 SLC12A8 SLC43A2 CD207 EYS SNX24 FAM199X RAPGEF1 ASCC3 KRIT1 RGS6 SLC38A2 TAOK3 DAG1 CFAP47 EML1 PAM ARNT2 WBP1L MTUS1 SYNPR BABAM2 CNTN4 PGM1 SEMA3C FIG4 KLHL33 ZMYM4 HSPBP1 INKA2 MTURN DENND2B LMO4 PPP2R5A NLGN1 EPHA5 SPSB4 RCN3 NCEH1 COBL TMEM132B CCDC138 ABCB5 BAZ2B TBC1D16 FOXK1 SDHB MED16 NOCT SDK1 DDX31 LPA ME3 ITPR2 STAP1 PREX1 SPAG16 CDC7 TTC27 DIAPH3 ST6GAL1 FSTL4 UNC13C CPS1 GDPD4 TRAPPC13 ENPP2 ZNF365 GIN1 GDF11 MTG1 KLF12 LRRK1 DYNC2I1 TMPRSS4 CBX5 ICA1 ZDHHC14 TMEM222 DTX3 LDB3 PARVA TDRD9 SSX2IP DGKG FMNL3 MASP2 GPR39 RTP5 HS6ST3 ADCY10 GALM HHIP JCAD DPH1 ENTPD8 SUPT3H SSH2 GAS7 STPG2 SPIDR UBAP2L C1QTNF7 PTGFRN XPC PTK7 TMEM120B PCNX4 CNTNAP5 LYRM7 ARB2A EMC2 TEX2 PLEKHA2 RBM20 PTPRK CACNB4 FTCD HPSE2 ERCC6L2 CDH13 CYTH1 PAK2 CRTC1 GUCA1C DPP6 JUP ZMIZ1 DLEC1 CSMD1 KLHL20 UEVLD MROH8 S100B SYNRG MED25 MRPS27 MRPS28 PDE7B BDP1 PDE9A PAGE4 MAGI2 CSMD3 ZFPM2 CLASP2 KIZ RASAL2 NRXN3 HIGD2B STEAP3 CCDC127 ANKRD28 MYO6 CPPED1 NTM TDP1 PDS5B SOX6 GALNT13 LARGE1 PLPP4 PCDH11Y EPS15L1 TBC1D2B RTF1 RIGI C5orf34 LCORL CD99L2 GAD2 FIGN ERC2 LHFPL3 AK9 CTNND2 ERO1A TRAPPC9 DHRSX SCAPER COQ2 LPXN TMEM132C WIPI2 PLCG2 ANKRD42 RAP1GDS1 STK32B MTCL1 LNX1 GALK2 DKK2 SFMBT1 RAPGEF4 LTBP1 SYNE2 NTNG1 RASGRP3 MBOAT2 CATSPERE NSRP1 SLC15A5 BMPR1A SPOCK1 C1orf87 FGF12 CCDC186 TTC29 ACSM1 BACH2 TRAK1 LPP TTC21B LRPAP1 GTF3C1 UNK SERPING1 CD226 PPM1D BRIP1 CRIM1 RYR2 PABIR2 ZFYVE27 ATP12A AGBL4 MGMT PRDM1 OSMR SLC25A42 FGD5 BEND7 MAP3K12 SHB PRIM2 PPARA THSD4 YARS1 NOXRED1 IQCK MAP4 OCA2 CABIN1 COA5 MPDZ CPNE8 TICAM1 CAMKMT CRISPLD1 COL22A1 DCLK1 TMEM132D PCDH9 LINGO2 CCDC178 CHCHD3 KISS1 CST11 CFTR AFF1 CD209 CNTLN CADM1 ABCC4 ADAMTS6 UCHL5 TNFAIP3 GNG7 GALNTL6 SH3BP2 ZNF460 CATSPERD SNX10 ADAM2 PLXNA4 RBM44 PARL NHS SCN7A VPS50 RYR3 GPR158 TDRD6 PRR27 MALRD1 PDE4D SLC6A4 SORCS3 CDK15 PRKAR1B
